Paper: PMC4683740
Gene lists read by software from the paper's tables and supplementary files (Rummagene). Names were converted to human gene symbols, whatever the organism studied; row order is not kept.

Column: 12864_2015_2271_MOESM8_ESM.xlsx-FW-Gene_symbol
Genes (82): ABCG4, ACAA1, ACOD1, ACSL1, ACTA1, ACTC1, ADD2, ADGRB1, AGTR2, ANK1, ASAP1, C1QL2, CDC42EP2, CEMIP2, CLDN1, CPN2, CREB5, CREG1, CXCR1, ECM2, EFNA5, EOMES, EPAS1, EPOR, ERF, FCRL5, FOSL1, FRRS1, FRZB, G6PD, GATA2, GCNT7, GP9, GPER1, GRIK1, HEG1, HSPG2, HYAL2, IRX3, ISCU, KCNJ12, KLF4, LHX8, MSLN, NSMF, NXPE4, OIT3, OTOF, OTUD1, PABPC1, PADI2, PDE9A, PDIA2, POP1, PRELP, PRSS2, RAMP1, RDH12, RELL2, RHAG, RHBG, RHCG, SBF1, SEPTIN7, SEPTIN8, SERPINE1, SOCS2, SPON1, SUSD1, TAL1, TENM3, TGM2, TGM5, THBS2, TMOD4, TPM1, TRIB1, TRRAP, TXNIP, WBP4, WNK1, WNK4

Column: 12864_2015_2271_MOESM8_ESM.xlsx-SW-Gene_symbol
Genes (749): ABCC5, ABI1, ABL1, ACAA1, ACAP3, ACAT1, ACSF2, ACSL1, ADA, ADAP2, ADCY2, ADCY9, ADD1, ADGRG2, ADGRL2, AEBP1, AFF4, AFMID, AGAP3, AGL, AGR2, AHR, AIFM1, AKAP9, ALDOB, ALS2, ANK1, ANK3, ANO6, ANXA13, ANXA2, APBB1, APBB2, APLP2, APOL6, APOO, AQP3, ARAP1, ARL4D, ASAP2, ASH1L, ASL, ASNS, ATP5MG, ATP5PD, ATP5PF, ATP5PO, ATXN2, AVPR2, AXIN1, AXL, BAZ1B, BAZ2A, BAZ2B, BCAR3, BCAT1, BCR, BHMT, BICD2, BLVRB, BMP7, BMPR2, BNC1, BPI, BPTF, BRD4, BRPF3, BRWD1, BRWD3, BTC, BTK, C1QL2, CADM4, CALD1, CARM1, CARTPT, CBLL1, CBR1, CCDC88A, CCL19, CCL20, CCNJ, CCNT1, CCR7, CCR9, CD276, CD2BP2, CD38, CD3G, CD53, CD63, CD80, CD81, CD9, CDC42EP2, CDCP1, CDH11, CDK14, CDK18, CDK6, CDK8, CEBPE, CELF3, CEP162, CERS2, CGAS, CGNL1, CHD3, CHIA, CHRD, CHST2, CILP, CISD1, CISH, CLCN3, CLDN1, CLIC2, CLMN, CNDP2, CNPY3, CNTN1, COMT, COQ7, COX11, COX5A, COX5B, COX6A1, CPEB1, CPN2, CPT1A, CPT1C, CPXM2, CREG1, CRIM1, CROCC, CRTC3, CRYAB, CSF2RB, CSPG4, CTBP2, CTIF, CXCL8, CXCR3, CXCR4, CYCS, CYTH3, DAAM1, DAAM2, DAG1, DCTD, DDIT4, DDR2, DDX5, DEGS2, DENND2B, DGUOK, DHX34, DIDO1, DIP2C, DISP1, DLD, DLEC1, DLG1, DLL4, DMBT1, DMRT2, DNMBP, DOCK1, DOCK4, DOCK7, DOCK8, DOK1, DPP10, DSCAM, DSG2, DTX3, DTX4, DVL1, DYRK2, ECI1, ECSIT, EDAR, EDC3, EDIL3, EFEMP1, EFEMP2, EGFR, EGR1, EGR3, EHBP1, EHD1, EHF, ELF3, ENPP2, EP300, EP400, EPAS1, EPCAM, EPGN, EPHA2, EPHB1, EPHB4, EPOR, EPPK1, EPS8, ERBB2, ERBB3, ERGIC1, ESM1, ESRRG, ESYT2, ETFA, ETFB, ETNK1, ETS1, ETV7, EVC, EVI5L, EVL, EYA1, FABP9, FARP1, FARP2, FAS, FAT1, FAT3, FAT4, FBN1, FCRL5, FDX1, FFAR2, FGF2, FGFR2, FHOD1, FHOD3, FKBP5, FKBP9, FLNA, FLNB, FMO5, FNDC7, FOS, FOSL1, FOSL2, FOXQ1, FPR2, FRAS1, FREM2, FRRS1, FRY, FSD1L, FUT7, FYCO1, GAB1, GATA2, GATA3, GATD3, GBP1, GCC2, GCNT3, GCNT4, GDPD5, GFI1, GHR, GIGYF2, GLA, GLI1, GLI3, GLIPR2, GMFG, GNA14, GNL1, GNS, GOPC, GP1BB, GPA33, GPAM, GPC5, GPER1, GPR4, GPR52, GPR87, GPSM2, GPX7, GRHL1, GRINA, GRIP1, GRK5, GSTP1, GYS1, HADHA, HAS1, HBEGF, HCFC1, HELZ2, HERC1, HERC2, HEY1, HHATL, HIPK2, HIPK3, HK2, HLX, HMCN1, HMCN2, HMGXB3, HMMR, HSPA1A, HSPA8, HTD2, HUNK, HUWE1, IDH3A, IFFO1, IFFO2, IFNA1, IGF1R, IHH, IKZF2, IL15, IL1R1, IL1R2, IL4R, IMPA1, INF2, INSM2, IRF1, IRX3, ISCU, ITIH6, ITLN2, ITPR1, ITPR2, ITPRID2, ITSN2, IVD, JADE1, JAM2, JPH1, KAT6B, KCNE1, KCNJ2, KDM4A, KDM4C, KDM6A, KIF7, KITLG, KLC4, KLF10, KLF12, KLF3, KLF4, KLF5, KLF9, KMT2A, LAMA2, LAMA3, LAMA4, LAMA5, LAMB2, LAMB3, LAMC2, LDHB, LECT2, LEF1, LETM1, LIFR, LIMA1, LIMK1, LITAF, LMNA, LOXL1, LPIN2, LRBA, LRCH1, LRCH2, LRIG2, LRIG3, LRP1, LRP4, LRRN4, LTBP1, LTBP2, LY9, LYRM7, MACF1, MAGI1, MAGI3, MAML2, MAP4, MAPK3, MAPK8IP1, MARF1, MAST2, MAST3, MATR3, MBNL3, MCF2L, MDM4, MDN1, MECOM, MED1, MEGF6, MEIS1, MIA, MKNK1, MLLT10, MMP13, MMP14, MMP2, MOB2, MPC1, MPC2, MPDZ, MPL, MPRIP, MPZL2, MRTFA, MSH2, MSH6, MSLN, MTMR3, MTMR4, MUC1, MUS81, MVP, MXRA8, MYH7, MYLK, MYO15A, MYO1E, MYO3B, MYO5A, MYO5B, MYO9A, MYO9B, MYOF, N4BP2, NAA25, NAB1, NAB2, NAMPT, NAT16, NAT8, NAV2, NCOA2, NCOA3, NCOA6, NCOR2, NDP, NDRG2, NDRG3, NDST1, NECTIN4, NEDD9, NFKBIZ, NGEF, NIPAL2, NIT1, NKPD1, NLRC3, NLRP3, NMI, NPL, NPNT, NPR3, NRCAM, NRG1, NRG2, NSD1, NUAK1, NUAK2, NXPE3, NXPE4, NXT2, OAT, OCRL, OTOF, P3H1, P3H4, P4HA1, PACS1, PAK4, PALLD, PALM3, PARD3, PARG, PCCB, PCDH7, PCGF6, PCM1, PCNT, PCSK2, PCSK5, PCSK9, PDE4B, PDE5A, PDS5A, PDZD2, PEBP4, PECAM1, PERP, PGBD3, PGF, PHIP, PHRF1, PI16, PIGF, PIGH, PIGR, PIMREG, PKM, PKN2, PLAC8, PLAUR, PLCD1, PLCE1, PLCG1, PLCH2, PLEC, PLEK, PLOD3, POGZ, POLR2J, POLR3A, PORCN, PPARG, PPIF, PPM1L, PPP1R13L, PRDM2, PRDX1, PRDX3, PRDX5, PROM2, PRPS2, PTBP3, PTGFRN, PTK2, PTPRB, PTPRD, PTPRN, PTPRU, PXDN, PXK, RAB15, RAB17, RAB26, RAB34, RAMP1, RARB, RASA3, RASD1, RBM25, RBM27, RBP1, RCAN1, RCN1, RDH12, RDH8, REEP2, REEP5, RERGL, REXO1, RFNG, RGS12, RGS18, RGS4, RHAG, RHBG, RHCG, RIN2, RIPK4, RND2, RND3, RNF11, RNF14, RNF34, RNGTT, ROCK1, ROCK2, ROR2, RRBP1, RREB1, RSAD2, RSF1, RSPH1, RTTN, S100A6, SBNO2, SCARF1, SCG3, SCGN, SCRIB, SCTR, SDC1, SDC4, SDR16C5, SECISBP2L, SENP6, SEPTIN5, SEPTIN9, SERPINE1, SESN3, SFRP5, SGK1, SGK2, SH2D5, SHC1, SHC4, SHE, SHH, SIK1, SIX4, SKIL, SLC12A7, SLC24A3, SLC46A2, SLC51A, SLC52A3, SLIT3, SMG1, SMOX, SMTN, SNTB1, SNX19, SNX27, SNX5, SOX4, SOX6, SOX7, SP6, SP8, SPECC1L, SRC, SRPX, ST14, STAT4, STBD1, STK25, STK35, STK39, STK40, STOX1, STRN, STRN4, STX11, STX1A, STX3, SUCO, SULT2B1, SULT6B1, SUSD1, SUSD4, SVIL, SYNE2, SYT1, TADA2A, TAF3, TAF4B, TAGAP, TAL1, TANC2, TCEA3, TCF20, TEAD3, TEK, TEKT4, TESK2, TET2, TGFB3, TGM2, TGM5, THEM4, THOC2, TIAM1, TJP2, TLN2, TLR1, TLX3, TMC7, TMOD4, TMTC2, TNIK, TNIP1, TNIP2, TNK2, TNKS, TNMD, TOMM40, TPH1, TPM1, TPM3, TPR, TRAF4, TRAF5, TRIM3, TRIP10, TRIP12, TRRAP, TSC1, TSC2, TTC31, TTYH3, TXNIP, TYRO3, U2SURP, UBN2, UBR5, UCP2, UGDH, UNK, UPF1, UPK2, UQCC2, UQCRB, UQCRC1, UQCRC2, URGCP, USP18, VASP, VAT1, VAV2, VCAM1, VEGFC, VGLL4, VMA21, VWA1, VWA2, WASL, WBP4, WDFY3, WDFY4, WDR35, WIZ, WNK1, WNK2, WNK4, WWC2, WWTR1, YAP1, ZAN, ZBED5, ZBTB4, ZC3H6, ZFHX3, ZFR, ZMYM1, ZMYM4
